Source: Rummagene, which extracts columns of genes from supplementary tables. Genes are given as human symbols even where the study used another organism, and not in the table's order.

Genes (108): CASP4, SP110, FFAR2, SECISBP2, CD53, RNF144B, NBN, VAMP3, RHBDF2, STX3, TANK, GPBP1, CASP5, PLSCR1, CDS2, HIVEP2, WSB1, HDAC4, CASP1, IRF2, GBP2, BAZ1A, SQOR, MTF1, N4BP1, GNS, TRANK1, CARD16, LGALS8, ACSL1, SP100, SLC71A1, LILRA6, STX11, IRAK3, CLEC4E, TNFAIP6, ATG3, LMNB1, TNFSF13B, STK3, BTN2A1, ATF6, YIPF1, TAPBP, NT5C2, LYN, RALB, IFI16, MYD88, TOP1, DOCK4, TIFA, IRF1, IGSF6, PIK3AP1, SPATA13, ADAR, TAGAP, SOD2, SERPINB1, HPSE, FCER1G, ISG20, SELL, CIRSR, SDHAF3, PLEK, MX2, ZNF350, FCGR3A, TPM4, ATP6V1B2, FCGR1A, PSEN1, LILRA5, CALCOCO2, TNFAIP3, NMI, MLKL, SIPA1L2, MIDEAS, EMC2, B4GALT5, GK3, B2M, ZNF438, ANXA3, NADK, FAS, KCNJ2, KPNB1, PARP9, SEMA4A, RAB5IF, RNASEL, CLEC4D, SECTM1, TMEM140, TCAF2, STAT3, AP5B1, TRIM69, ZNF277, DNAJA1, DDX60L, THRAP3, CCR1
Column: 41590_2019_347_MOESM3_ESM.xlsx-Gene_symbols-neut5_n

Genes (62): PAK1, BCL2A1, RTF2, BUD31, RNF130, ARPC2, IL10RB, SLC2A3, FAM177A1, CLEC2B, TXNDC12, CFAP58, LITAF, ELOC, UBE2D2, SYF2, FAM209B, NDUFB3, PCBP2, CDC42, HNRNPH3, BST1, LCP1, DAZAP2, GLUL, OSTF1, NDUFB1, KCMF1, SRGN, PRR13, CCDC28A, CAMLG, TPT1, TZMP1, POLB, ZNF222, CLEC4A, SPG21, RBM22, ANP32A, ARPC3, MAPRE1, BASP1, LAPTM5, ZBED11, DEDD, AIF1, S100A8, RHOA, HMGB2, ATP6V0E1, PSME3IP1, TTC1, ARHGAP15, TSG101, H3-3B, TAF12, SAT1, NDUFB6, ACOT13, SUMO1, SF3B6
Column: 41590_2019_347_MOESM3_ESM.xlsx-Gene_symbols-neut6_n

Genes (377): HLA-DMA, PTPA, ZBTB5, SPSB1, SAMM50, ZBTB39, IPO9, RHNO1, USP11, L3HYPDH, ZC3H7B, DDX11, CIZ1, RSAD1, TPGS2, VPS35L, COL6A1, CLNS1A, INTS14, PABPC4, TENT4A, SND1, TLE5, ZFP14, ACO2, GATC, ZFYVE28, ZNF880, HLA-DRA, PIGL, LRP8, UPF3A, MED24, SLC50A1, CSTPP1, SLC25A19, PPP5C, TKFC, SLC41A3, LARS2, FIBP, TANGO6, SLC1A4, PTPN9, MTCL2, ALKBH3, RNF8, IMMT, SMARCAL1, URB1, ARHGAP35, GORASP2, DYNC2I1, ZNF74, TRIM68, CEP89, SRP68, AARS1, INCENP, GRWD1, LIMD1, FBXW4, SIDT2, NBDY, TADA2A, HABP4, TAF6L, ANGEL1, AAR2, SBK1, GNA12, ZBTB4, MORC2, TTC3, PRAG1, MIEF1, ZMYM3, MYBBP1A, THAP11, COA4, KAT14, PCK2, AIFM2, USP5, ZNF689, QDPR, METTL3, IQCB1, PRKX, BCL2L2, TTC7A, KIAA1191, MLH3, PSMD3, MRPL37, COQ5, AP1S1, ACOT2, SDR39U1, HTT, IFT140, CD99L2, FARP2, PTDSS1, ZNF740, RABEP2, FBXO7, HIVEP3, HERC2, DPAGT1, PLCG1, NDN, HLA-DMB, MAP4, DDX54, RMDN3, ATP5F1B, FLYWCH1, MRPS18B, ADSL, DDB2, POLR1C, SPTAN1, IAH1, SUMF2, HECTD3, COX7C, SNX9, LARP1, RAB29, DNPEP, NPRL3, MOB3B, HCFC1, FILIP1L, UQCC1, ZNF549, ZNF512B, TSR1, ZNF607, SCRN1, ZNF32, REXO4, PEPD, ASB1, ZFP82, ATP5F1A, OPN3, ZNF783, GEMIN4, INF2, ZDHHC4, LETMD1, MRPS21, TMEM109, FOXP4, NEK8, ZFP90, SOD1, SRPRB, LRRC56, CTSH, DYNC1H1, ZC3H8, PCNT, CCDC92, CSNK2A2, NUP88, UTP4, STK25, FOXK1, TOB2, RUVBL1, ZHX3, TRIO, TTC31, ACO1, MIF4GD, TIMELESS, APOBEC3C, ABL1, C11orf24, BMS1, DENND6B, POLR3D, ACAT1, GDPD5, FBXO31, PBDC1, ERCC3, RPTOR, PPIE, RAB11FIP3, ABCD4, PPIP5K1, HMGXB3, DENND11, DNAJA3, TRIM35, DNAAF5, UBFD1, ZNF470, PSMB2, SLC5A6, EXOSC10, MRPL16, DHX37, DCP1B, CCDC88C, PLXNA3, TRAP1, UCP2, DCAF7, NOP14, WARS2, NSMCE3, MT-ND5, ADCK2, NSD2, NBAS, PEX11B, APEX2, EVL, FGD2, DUSP7, WDR77, PFKP, EZR, VARS1, TIMM50, MTRFR, KMT2A, IPO13, EIF3B, JADE2, PDCD7, EIF2AK4, CNOT9, SFMBT1, MYO1C, METTL13, SMARCD1, DISP1, YDJC, ARL2, NARS2, GOSR2, EARS2, PAN2, KDM2B, PLEKHB1, SF3B3, FBXO21, EMC1, SMG8, MT-CO1, GIT1, AHNAK, KCTD17, C8orf33, POLD2, NAT10, PDLIM1, NAP1L4, FTO, RCC1L, NRSN2, PAQR4, POMGNT1, PCBD1, TTC5, ST6GALNAC6, UST, MRPS16, ELOA, TULP3, MAPK11, UTP25, BCL2, PNPO, DROSHA, KIF16B, EMC10, PRPF19, TBCK, SRM, TRRAP, ZNF304, COX10, IGSF8, GCN1, POLR1A, WDR74, ECI2, DYNC2I2, TMEM242, DHX30, WDCP, PRMT1, MEGF8, PPP3CC, PEX26, GGA2, CHD6, ANKRD52, COQ4, TXLNA, EIF2B3, URB2, TCOF1, ACTR1B, SLC39A14, KPNA2, NMT1, TARS2, LRBA, ARHGAP17, GRK3, ITPR3, ZNF275, PPIA, ZNF532, CARM1, POLR3E, ALMS1, CIITA, INPP5E, CCT3, ZNF133, DDB1, PCSK7, IRF4, RPAP1, KDM1A, MRPL45, ZNF41, ILDR1, METTL16, BTBD2, STMN3, RPUSD4, ERAL1, FCER2, USP40, BOP1, C1orf216, BAZ1B, DNAJC11, IFT46, CLSTN1, SLC35D4, XPO5, NCDN, CCT7, ELAC2, PTCD3, SNRPA, PCCB, FARSB, MTHFD1L, HLA-DPA1, FBXO25, NUP188, DNMT1, ZDHHC16, PGAM5, ZNF785, KLHL29, LRRC41, PDCD11, UBIAD1, FAM219B, EIF2B2, DPP3, DCTD, EI24, CELSR1
Column: 41590_2019_347_MOESM3_ESM.xlsx-Gene_symbols-lymp1_n

Genes (373): PDCD1, RASGRP3, RPL4, COL4A3, SPOCK2, PLEKHG1, ARL10, TP53, CARD11, MRPL15, ALDH18A1, RPL5, IVD, EXOSC2, TOX, NEMP2, FCRL5, ERG28, MPI, STAG3, SKAP1, RPS12, LARGE1, FCRL1, UGT8, PTK2, KLHL14, STRBP, KATNAL1, RRP1B, TAF4B, RPL13A, CAD, BIN1, CHI3L2, APOBEC3D, BLNK, CDC25B, AMIGO2, LPAR5, UBR7, MICAL3, MS4A1, PIP4K2B, RPL6, IL21R, RAB30, CARMIL2, TMEM243, ST6GAL1, TIGD5, RPL10A, PCED1B, AMFR, NICN1, FYN, RPSA, TRAF5, SLC25A42, DPH1, PWP1, SLAMF6, PARP1, SLC25A38, SMIM14, DDX31, MEF2C, ATIC, GRAP, PAX5, BAG2, PUS1, TTN, BCL7A, NOC3L, MRPS27, IKZF3, LY86, EBF1, UQCC2, EBI3, RPS23, NUTF2, ELAPOR2, NEIL1, ZNF202, INPP5F, METAP1, CBX5, EIF3F, PASK, LARGE2, TTC39C, BUB1, DCTPP1, RPL12, MTSS1, CCNB1, PEBP1, LPXN, NOA1, BCAS4, IL2RB, FAM111B, RPL15, PARP3, SPIB, MAP4K1, MRI1, BPNT1, SIDT1, ZNF395, HIP1R, C12orf42, TCF19, LIG1, SYT11, CLEC17A, SIT1, RPS4X, KICS2, NT5E, RPL22, ABCB4, POLR1B, CD19, THEM4, PIK3C2B, PARVB, RPL23A, SETBP1, CD72, RPS8, MZB1, TBC1D9, BEND4, PEG10, TSPYL5, CD79B, USP28, PAOX, CCR7, BCL11A, POLR1E, NT5C3B, ATF7IP2, SIGLEC6, BLK, BRD3OS, ZC3H12D, POU2AF1, NLRC3, SNX22, LY9, MRPL9, BCAT2, RFTN1, OSBPL10, NOB1, LRFN3, UNG, GGACT, TIMM9, HDDC2, HELLS, KLF12, C1QBP, DTX1, MYBL2, EIF3L, IFNLR1, BCAR3, ARPC5L, TCTN3, BICD1, MYC, SNX29, TENT5C, RASGRP1, RNASEH2B, ZNF775, ZDHHC14, GEMIN8, SEMA4F, BEND5, RPL3, NIP7, CHCHD3, MCM3, MYO1E, GRAP2, ADD2, CLYBL, BLMH, HLA-DOB, CHST10, AGMAT, R3HDM1, MAGEE1, LYRM4, TWNK, TYW3, SMDT1, RPL10, RPL13, USP13, SOX5, PLA2G2D, ANAPC1, ABHD14B, BACH2, SNED1, ARL14EP, SYNPO, HMG20A, FUT8, RHOBTB2, SIPA1L3, AFF3, FCMR, GSTZ1, GPR18, LBH, CLEC2D, NIBAN3, PARP15, CXCR5, SHMT2, HEATR1, SNRPN, CD79A, AICDA, MGAT5, EIF2D, SYNGAP1, ST6GALNAC4, RPL14, MAP7D3, FCRLA, RPL11, LTA, SREBF2, RPL31, IFT57, MYL6B, P2RY12, HLA-DPB1, GCSAM, RGMB, CHST2, CCNB1IP1, PAICS, PRPS1, E2F5, SLC17A9, DPH2, TFB1M, JADE3, RACK1, EIF3E, CR2, TCL1A, ANK1, RSL1D1, ZBTB32, PKIG, HLA-DOA, IL7, SRSF8, STAMBPL1, CHEK2, DTX3, RGS13, VAV2, SSRP1, TNFRSF13C, IL27RA, TRIM59, FCRL3, IARS1, CDK5R1, TESPA1, RPA1, GNB5, NOP53, CD99, LDLRAD4, PTPN1, COL6A2, TCF4, CALHM2, TBX21, FCRL4, IRF8, ITPRIPL1, ETS1, MACROD2, SEL1L3, GSPT2, SLC12A8, SARM1, FCRL2, SPATS2, CCDC50, TNFRSF13B, TCF3, CD27, SESN3, EEF1A1, HAUS5, MRNIP, APEX1, MDN1, ALDH5A1, ACBD6, COL4A4, FARS2, CD180, RADX, LRCH1, TUBGCP5, EEF2, PTMA, DUSP4, DPH5, SMYD4, TDP1, NUP210, SLC9B2, EEF1B2, RBFA, SNX25, POLR1D, ANXA6, ZNF382, FBXO10, RASGRF1, TARBP1, ZNF827, OXCT1, ARMCX2, BTF3, MRPS25, TBC1D5, CLIP2, DMD, DENND5B, CMSS1, SYNGR3, COBLL1, PTCH1, FBXW8, TTC24, PYCR3, RFX5, QRSL1, SGCB, LDHB, BHLHE41, MTHFD1, PPP1R16B, RPLP0, MCM6, SCFD2, FBXO41, NAA40, RPS20, LDAH, BANK1, SLC41A1, DNAH8, CCDC102A, TMEM163
Column: 41590_2019_347_MOESM3_ESM.xlsx-Gene_symbols-lymp2_n

Genes (57): TRIM44, RTCB, ANXA4, RHBDD1, CD40, APOBEC3F, ESD, PANX1, CD86, MCUB, MESD, ST3GAL5, PLAC8, AKT3, STAP1, ENDOD1, NUDT9, SCIMP, PAQR8, EXOC2, CDYL2, SAMD4A, SLC9A9, RUFY3, DOCK10, ADPRH, UBE2E2, HEG1, NUP205, NFE2L1, PTPRO, ARHGEF3, AGPAT5, KCNA3, KMO, IGFBP4, CD80, GART, NUDCD1, ANKRD40, CERS6, SLAMF1, PPM1K, OTUD1, MCOLN2, FAM234B, C19orf12, DYNC1I2, SUMO3, NHLRC3, ASCC3, NEMP1, RMI2, GDAP1, MGAT2, TLR7, PRPS2
Column: 41590_2019_347_MOESM3_ESM.xlsx-Gene_symbols-lymp4_n

Genes (282): ITGB1BP1, TANGO6, APOBEC3F, CARM1, SIDT2, DPYSL2, RNF115, PFKP, SRP68, DYNLL1, UBFD1, MIF4GD, TARS1, CSNK2A2, PFDN1, GSS, PLEKHO1, PSMG2, RNF8, FYN, THTPA, VPS35L, PEA15, MPDU1, BCL2L2, CLNS1A, TRIM44, MDK, SLC35D2, TAF5L, PTPN9, PI4K2A, STAC3, NKG7, DYNC1H1, RUSC2, RPS27L, GNA12, SAYSD1, SLC2A6, AGPAT3, CHST12, SH3TC1, NDUFS4, DDX1, SLC1A4, FPGS, ATP1B3, POLR3C, TMEM150A, UPRT, ASCL2, XPNPEP1, COMT, RCN1, SLC9A9, VTI1B, PSMB2, SUPT7L, DHDDS, ANGEL1, PLAAT3, PSMD1, ENTPD6, STMN3, PSMC3, CDK18, TESK1, ZC3H7B, PBDC1, FUCA2, DROSHA, SPSB1, SIL1, PTPA, CBR1, SLC38A5, SELENOS, SLC50A1, ILF2, ZFYVE28, ADPRH, OGFOD1, IPO13, PSMD3, STT3A, BAZ1B, ARMCX6, PLBD2, NAGLU, TBC1D22B, CDC25B, EXOSC10, CKAP5, PSMC2, FDX1, NBAS, SCIMP, NAGA, GCNT2, C1orf21, RBM19, CD86, RHBDD3, ELAC2, SUMO3, TMEM109, VAC14, PACC1, FGD2, KCNN4, PCK2, ACAT1, SETD4, TSFM, AGK, HPS6, BCL2, CSTF3, NFE2L1, DDB2, C19orf12, TRAF2, EMC10, VPS45, NMT1, RTCB, MAPK11, EI24, APEX2, PREP, PDZD11, TOR3A, IDH2, CLSTN1, ADCK2, ATP5F1B, TUBA1C, INO80, RNH1, AEN, TENT4A, AIFM2, ST3GAL5, MAP4, MESD, RMDN3, MMAA, ILDR1, XPO5, SRC, HECTD3, PSEN2, CDKAL1, NUP205, ZNF175, AKT1S1, IGFBP4, CTSH, MRPL27, EFL1, MAGED2, ABHD12, NEK3, MYO1G, LGALS2, CCT3, AIMP2, PRDX1, STX2, POGK, ARHGAP31, DNPEP, SLC37A1, HIVEP3, CTNNBL1, PSMB7, PCBD1, TRIO, PPP1R26, ATP13A2, DCP1B, KPNA2, SORBS3, RHOC, TRIM68, TTC7A, CYB5A, AMER1, DPAGT1, SCCPDH, MRPS22, ATP13A1, IPO9, ANKRD40, ANXA2, RGS10, ARHGEF10L, DOCK10, PLA2G15, RPN2, GTF2F1, MCOLN2, LARP1, CUL1, PROSER1, HMGXB3, EXT2, RRAS, DYNC1I2, UXS1, KEAP1, LRRC41, INTS7, AKR1A1, CYB5B, INTS14, PSMD2, PLEKHA4, C1orf216, CD40, TIGD6, TPGS2, IMMT, GOSR2, PTPRA, MMP14, PSMB5, EPB41L2, AKIP1, SLC66A3, HDAC6, CCDC92, PJA1, SMARCAL1, ATXN7L3B, HCFC1, CBR3, SRD5A1, MAIP1, S100A10, CD81, PEPD, ARMH3, FBXO7, NKIRAS2, NUDT9, KCTD17, AARS1, AAR2, TTYH2, MRPS18A, MAPKAP1, LIMD1, MTHFD1L, CHTF8, YWHAH, PDIA4, AP1S1, ELOA, ABCC10, CRAT, TTYH3, ADSL, SBK1, MICALL1, SLC25A19, ZNF706, BAK1, ERC1, PLD3, JADE2, IKBKE, TXLNA, PSMD14, PPP3CC, TBC1D9B, DNAJC15, SMYD2, TMEM229B, ARHGAP17, CD99L2
Column: 41590_2019_347_MOESM3_ESM.xlsx-Gene_symbols-mac1_n

Genes (160): SUGT1, KTN1, PEAK1, ASCC3, TLR7, FMN1, CSRNP2, TMEM131, GORAB, TOMM70, CYFIP1, C5orf22, UBE2Q2, BET1, GRSF1, PAIP1, NIPSNAP3A, GLUD1, TMEM87B, DIPK1A, RUFY3, DOP1A, TMEM135, POGLUT3, AGPS, NAA25, SELENOI, MGAT2, PPARGC1B, RDH14, ATP2A2, MRPS30, ZW10, SEC31A, SLC25A30, CPAP, ICE1, KATNA1, DOCK7, ZMYM4, RACGAP1, SLFN12L, RECQL, PDCL, MRPL32, LRRC8C, ADO, TBCEL, UBE3A, UBP1, AIDA, BBS12, AGA, NHLRC3, DNM1L, TAF1B, ENPP4, FEM1B, ANKIB1, RBMS2, SMG8, FER, SKIC3, DLAT, ARF6, USP6NL, ENOPH1, ZHX1, BUB3, PAQR8, RSU1, WDR41, PSMD11, LARP4, CEBPG, CCDC6, TSC22D1, RDH11, ENDOD1, THOC2, FGD6, VPS50, USP14, SGPL1, TCF12, GPR180, ERLEC1, PPM1K, FECH, YWHAQ, ANXA4, WDR11, NCEH1, GART, PDHX, APPL1, POLR2M, RHBDD1, GCNT1, ZNF197, GDAP1, TAF1A, BRIP1, C11orf58, MOB1B, BCAP29, QNG1, NEMP1, PSD3, FARP2, ZNF22, RAP2B, RARS1, EIF2S1, SNX4, ESD, PRPS2, CAMSAP1, CASP7, CEMIP, ITPRIPL2, EBAG9, PACRGL, DDX52, ACVR1, CHAMP1, C17orf58, NUDCD1, PRDM4, GLUD2, PTPRO, PPP2R1B, RPE, SS18, HCFC2, GPATCH2, VEZT, UBE2E2, CAMK2D, HEG1, OCRL, KIF16B, ULK2, GATAD1, NUP160, UBXN2A, MCUB, SNX24, SPIN1, ARID5B, ELK4, CTSO, ZUP1, MTRR, USP31, G3BP1, ARHGEF3, SIRAL1, RBM45, EXOC2
Column: 41590_2019_347_MOESM3_ESM.xlsx-Gene_symbols-mac3_n

Genes (241): SLC35E1, EPN2, CISH, KCNK6, CD1A, TMCC2, SPINT2, IGLON5, PHETA1, PACSIN1, STAC, AKAP12, ITLN1, CEBPE, CYSLTR2, AK2, ZNF44, SUSD1, ABTB2, ABCC1, MYH3, EFR3B, XXYLT1, IQSEC2, MINAR1, TAL1, CD101, GNA15, SVOPL, ACSM1, PRR5L, SLC16A14, PPP1R14A, TRIM36, CCDC170, PTGS1, GIPR, FBP1, BIK, BCL9, ANKRD55, TTC7B, ADAMTS14, SLC29A1, WFIKKN1, ASIC3, CD276, NTAN1, PAFAH2, KIAA1755, NTRK1, CPLX2, HES6, SNTB1, TMEM273, SURF4, RIMKLA, ACACB, CCL17, DACH1, PDE4D, COLGALT2, SLC25A20, AZIN2, ARL4C, ZSCAN9, TPSAB1, HIC1, ACOT11, RAMP1, HRH4, THBS4, PTGDR2, TNIK, AOC1, SLC18A2, SRGAP3, GATA2, AURKA, FAAH, ALOX15, FCER1A, PIP5K1B, TMIGD3, CCND2, TRPC6, CCL13, TNFRSF12A, GAS2, PRSS21, MRC1, ASPNAT, PLAAT5, FCGR2B, PYROXD2, SMAD7, CLEC4G, SORD, GPR42, SCUBE1, SSBP3, IL34, CST1, P2RY2, SURF6, ARSB, CYP7B1, OLIG2, AP3M2, IGFBP6, BAHCC1, CD244, PRKAB1, IL17RB, TGM2, ITGB1BP2, KHDRBS3, PAPSS1, PAQR7, ANKRD6, ACSM3, SOCS2, GCSAML, GFI1B, CCR3, CYP4F12, ZNF3, MGME1, PDE4A, ITM2A, MTFR1L, FAM124B, RPS6KA2, QPRT, AJAP1, TSPAN18, MROH7, WNT5A, TEC, REXO5, SLC24A3, GSE1, CCL23, GFRA2, INPP1, SIAH2, CLC, PTGER3, TFF3, KCNH2, SLCO4C1, CAMK1, POSTN, MYB, S1PR1, TMEM248, IL3RA, MYCT1, CENPV, MS4A2, IL5RA, SPATA9, ADORA2B, IL5, ZNF597, SFPQ, SMPD3, IL13, CD209, GGT5, XK, IL4, RD3, RTL10, SLC7A8, HDC, GALNT6, SF3A3, SPNS3, SVIP, LGALS12, LONRF2, ADARB1, LRRC17, ZNF34, CACNG8, MMP10, SLC45A3, RNASE3, TATDN2, OLFM2, ATG16L1, TOGARAM2, WNT5B, PEX11G, RAB44, ITGA2B, FFAR3, SYNE1, GFOD1, PDGFD, SUOX, TIAM2, CD1B, KCNK10, FETUB, SHISAL2A, CD69, NKD1, PTCRA, BNC2, GSTM2, SLC47A1, GATA1, KCNJ8, MAP1A, COX19, CACNG6, PRSS33, OLIG1, CPA3, VSTM1, SEMA4C, CAT, DNASE1L3, RNASE2, SLC4A3, PTPRS, SIGLEC8, CDK15, CCL24, PMP22, KCTD15, ADI1, HYAL3, ENPP3, C15orf61, CTNS, TNNT1, IL33R, MFSD6L
Column: 41590_2019_347_MOESM3_ESM.xlsx-Gene_symbols-eos1_n

Genes (193): FASN, BAHD1, UBE2D4, GPX7, HEMK1, ARIH2, GPN2, CS, CD151, MRPL40, ADGRG5, CSRP1, DOK2, BRD9, CLCF1, FNDC10, SLC27A3, GPAA1, TBCD, NDUFB8, SNU13, PYCR2, RBM14, KCTD10, KCTD5, BTBD6, TOR4A, LSM4, ATPAF2, LAIR1, RASAL3, INPP5B, SCMH1, ZPR1, SLC1A5, STK32C, TMEM147, ZNF469, HDAC6, MAGED2, POLR3C, MLEC, AEBP1, AP2M1, RAI1, DEPDC5, CAPN10, ATP8B2, ILKAP, NUP93, PATZ1, GSDMB, CCDC12, MRPL20, PIEZO1, HNRNPAB, POLR2L, TP53I13, PSMC5, LIG3, ARHGAP33, SELENOW, GGT7, SERPINF2, YIF1B, PDCL3, RRP7A, SRI, PTMS, ANKMY1, IL2RA, CHST14, DDA1, ITM2C, PXMP4, EIF2B5, KANSL2, RCC2, FTSJ1, PMPCA, HSF1, NDUFA6, CDK5RAP1, GSTP1, HDAC1, HEATR6, CCAR2, FAM234A, ITGB7, PGP, CRY2, SELENON, WIZ, SUSD3, METTL17, RUNX3, TMED3, ASB2, PIH1D1, RPN2, MOGS, CNR2, GPI, EXD3, SLC7A6OS, CEP85, EFTUD2, TMEM229B, ZNF511, SMPD4, SPINDOC, LSG1, SMG6, ACOT7, ARMH1, TOX2, ZBTB42, ZNF358, ASCC2, ELP5, SEMA7A, MADD, RETREG3, PPP2R5B, ZBTB4, ZNF589, ABCB8, MZT2B, PIK3R6, ESYT1, VTI1B, ZDHHC4, ZCCHC17, ACP5, TCF7, C6orf47, LYL1, SCPEP1, PAK1IP1, ZFPM1, MIER2, GSTM4, MUS81, AACS, CYP2S1, MGAT4B, THYN1, COMMD7, RANGRF, TOE1, PYGB, NT5DC2, NRROS, H1-10, REEP4, EIF2B1, EBP, MDC1, SMARCA4, ACAA2, SERPINF1, TMX2, DHCR7, PIN1, CARD9, ATN1, FLNB, DAZAP1, TIPE1, SPN, PAN2, COXFA4, SLC35B1, RMND5B, ATAD3A, TXNRD2, NOL7, BUD23, ATG101, TSEN54, NME4, NTMT1, BCL7B, CTIF, NOMO1, ZBTB7A, ZCCHC3, RUSC1, FMNL3, RING1, DDX24, BCOR, KCTD11
Column: 41590_2019_347_MOESM3_ESM.xlsx-Gene_symbols-eos2_n

Genes (61): PNPLA6, MC1R, HAGH, RASSF1, RAB40C, OXER1, CD300LF, SNAI3, HMG20B, HIRA, RHBDD2, XKR8, MARCKSL1, BSDC1, FHOD1, DAGLB, MRTFA, ATP6V0A1, FAM229A, PRKCZ, GSN, USP20, CLN3, STK11IP, RFLNB, SLC38A12, SMPDL3B, PHKG2, RNF216, TMEM216, ANAPC15, CCND3, CD300LB, KIF21B, C2CD2L, DAPK2, FAM110A, HNRNPA0, SSH3, MYO15B, TRABD, KMT5A, CHST13, FHL3, RAB11FIP4, NAA60, MAPKAPK3, ASB6, ATP2A3, SYTL1, LFNG, SRRT, ZNF362, NRDE2, SGSM2, ACADVL, ARRDC1, PPP2R3B, DGKD, PTPN7, DVL3
Column: 41590_2019_347_MOESM3_ESM.xlsx-Gene_symbols-eos4_n

Genes (58): GCNT2, GPR82, USP47, SWAP70, ATXN10, MAP4K5, SLC4A8, EEF2K, TEX30, RBMX, MBTPS1, MCPH1, PKD2, ENTPD5, SLFN13, GPD1L, GPR34, SNX5, ZMYND11, PTPN22, DMAC2L, ZNF792, COG2, HDAC8, CNKSR2, FANCF, MMD, FUBP1, TMEM50B, LRIG1, PPARA, SLC7A6, CD200R1, MSI2, GOLIM4, TSTD2, ABHD15, ARHGEF6, STARD4, ALG2, HYCC1, SFXN1, PDE8A, ENOSF1, AP4B1, RNF168, TGFBRAP1, RAD18, ATL2, RAB4A, ZNF528, ATP6V0A2, AIMP1, GALNT10, DPY19L1, CCDC66, ZSCAN29, ANKMY2
Column: 41590_2019_347_MOESM3_ESM.xlsx-Gene_symbols-eos5_n

Genes (239): FUT2, ZSWIM5, CLDN12, LOX, CYP2A13, ALCAM, SOCS6, RHPN2, EVA1C, TC2N, UNC5B, ATRN, AXIN2, IQCK, KIAA1549, RAPH1, DSTN, CRISPLD1, MT-ND2, DDAH1, PIGR, FAM114A1, GRTP1, PIK3R3, NTS, ICMT, BTBD3, NTN1, GNAI1, PLEKHS1, AQP3, MT-ND6, TCIM, SPARCL1, PCDH7, PTN, FKBP14, MT-CO3, PKP2, TACC2, PLEKHA7, SYT8, ADH1C, EPS8, STXBP1, TSKU, RAB23, BMAL2, PTPRZ1, PRRG1, PIR, PBX1, TNFRSF19, MTSS2, UNC13B, SLC16A9, ITGB6, SP8, KIF21A, SHROOM3, SLC15A2, NQO1, IRX5, SASH1, SOX13, MOCOS, EYA1, RANBP17, EPCAM, ASAP3, APBB2, ZNF664, GRHL2, DLG3, AKR1C3, VWA5A, EFNA5, ENAH, DCBLD2, PRKAA2, CEP126, DHCR24, MLPH, KIAA2012, GLCE, NAA20, ERN2, FZD4, MT-ATP8, FZD6, MT-CO2, C2CD2, SLC44A3, SPAG16, LIMA1, SDC4, RBMS2, PRDX1, C1S, KITLG, PITPNM3, EGFR, SIX3, CATSPERB, SGMS2, BTC, STEAP2, C9orf152, MET, GALNT12, PHYHD1, SCGB2A1, CHST9, TSHZ2, PLEKHA1, SYBU, SCIN, WFS1, PLPP2, CADPS2, AHCYL2, CHL1, LIFR, CCDC190, CCK, HMGCS2, EFEMP1, FXYD3, MT-ND4L, LIMCH1, PRSS12, PODXL, FOXA1, LAMC1, EPB41L4A, LDLRAP1, DLG2, AGR2, CKMT1B, CAVIN2, CP, CROT, BMP1, PPIC, FAM107A, SUSD4, SIX2, ARHGEF28, BCAS1, MT-ND1, CTTN, NYNRIN, ZBTB7C, SLITRK6, EPHX1, MT-CO1, ATP1B1, CAV2, RNF152, NHSL3, LRP11, LAPTM4B, MATN2, NEO1, CYP2J2, MT-ATP6, KIF13B, DLG5, APOD, SLC2A10, PLEKHH2, CLIC6, ME3, LARP1B, EPB41L1, TMEM213, CCDC80, HDGFL3, ERLEC1, SIX1, TRIM7, KIAA1191, PLLP, SIX4, GCLC, CLDN1, PTPRF, UGDH, CYP26A1, RBPMS, ASS1, SH3D19, TSPAN1, COBL, PIAS3, ALDH3A2, LRIG3, DOCK1, ADRB1, ERBB2, ADH7, MAL2, STATH, NFIB, CLOCK, RNF207, AHNAK, OVOL2, S100A13, MT-CYB, ARHGAP21, DAG1, KANK2, VANGL2, MT-ND5, MT-ND4, ANK3, PRSS23, STS, TFCP2L1, KIAA1671, KCNS3, PRKAR2B, ABCA13, RBFOX2, NHSL1, PHKA1, PCLO, GFPT1, IL17RC, PRPSAP1, CLIP4, TNFRSF21, GPD1L, SYTL5, MIMS2, CSRP2, MUC1, EPAS1
Column: 41590_2019_347_MOESM3_ESM.xlsx-Gene_symbols-epi1_n

Genes (1038): SPRR1B, APP, SHISA2, PITPNM3, LRRC8E, WFS1, CADPS2, THRB, ITGA2, RHPN2, PCDH1, GALNT18, EFS, UNC13B, CDSN, ABHD17B, AOPEP, KRT5, EPHX3, NAA20, PRSS3, SPECC1, ABCA13, EXOC6B, PPL, MLPH, FLNC, INA, AIF1L, RNASE7, DAB2IP, PRSS23, ANXA1, UBE2G1, LRRC1, TSPAN15, CCDC80, ATOSA, ATP2A2, SLC22A23, MEIS1, SRPX2, PIP, ATP9A, PTPN14, SLC5A8, TFAP2C, LMO7, PEX13, PHLDA1, EPS8L1, PLAT, CTSV, S100A13, TENT5B, CAV2, SPINT1, GRB7, BNIPL, DCBLD2, ZBTB38, TMEM45B, KLK12, SLC16A9, AHNAK2, ZNF562, VANGL2, OVOL1, HSPB8, ARL4D, GGT6, FZD7, RARG, CDH24, NMU, ARHGAP23, INPP4B, MYZAP, SYTL4, ERBB2, EPB41L5, DMKN, SPAG1, RORA, KRTDAP, ADGRF1, GRAMD2B, SACK1A, AHNAK, ABLIM2, ZDHHC13, ZNF750, TTYH1, C6orf15, SLC26A9, HRH1, SPINK5, BEAN1, NHSL1, MSMB, PPP1R13L, P3H2, DST, SERTAD4, FUT1, CNGA1, ACE2, TPBG, RAET1G, ZNF219, TMED3, LPCAT4, EPHX1, ESAM, FUT2, PLA2G2F, SPTBN2, SDC4, FMO3, SERPINB3, LAMA4, KRT24, CALML5, ATG9B, ELF5, RNF39, PATJ, PALS1, TPD52L1, ZNF664, TMPRSS11B, FXYD3, AFDN, GABRP, IVL, CRNN, ENTPD3, GALNT12, GLI3, PLCD3, ANGPTL2, TMEM80, GMDS, ZNF326, MEX3D, NIBAN2, C1S, ABCA12, DUOX2, EVA1C, C15orf62, DUOXA1, FOXE1, PTPRH, SUCLA2, NTS, CDS1, BMP3, PKP2, SOX4, FNBP1L, IL36RN, TMEM54, DEFB4A, MPRIP, SCNN1A, FBXL2, XDH, MAGI1, PODXL, UNC5B, PORCN, MPZL2, IRF6, GPRC5A, CYP4X1, ASPG, VSIG10, TMEM79, TULP4, CTH, GABRQ, BACE2, GPRC5C, TMEM178B, OLFM1, SUN1, AK3, NCKAP1, CNKSR3, PPP2R2C, LY6K, FHL2, SLC34A2, DAG1, IGFBP3, BSPRY, NYNRIN, NET1, SLC1A1, PPFIBP1, C1orf210, ATG4A, TMEM184A, ZNF503, LCN2, PLEKHA1, SMIM5, NR2F6, MUC21, SPRR2B, ADGRG1, PLXNB2, SEMA3F, ALDH1L1, PSCA, TRNP1, SRGAP1, NFIB, PDZD2, DLX3, PIAS3, CDH3, RPTN, TJP3, STRIP2, S100A14, ARG2, A4GALT, KRT6B, ELOVL4, PCLO, BDKRB2, DLG3, CTNNBIP1, H1-0, FMO2, ADCY6, ABHD17C, TFCP2L1, HEPHL1, JRK, PRRG2, SH3D19, CYP27C1, PLS3, EMP2, DUOX1, CDC42BPB, CNNM1, USP54, RAB23, CTNND1, IRS1, ABLIM1, LCE3E, SPRR2D, HPGD, GRTP1, RNF223, PCDH19, VGLL1, STON2, SUSD4, BCAR1, RHBDL2, SPRR1A, RASAL2, ADAMTS1, S100A16, SERPINB5, PITX1, GOLM1, TSPAN3, MYO1D, CAPN14, OCLN, NSDHL, ASS1, BTRC, ARHGAP32, GRPEL2, SLC20A2, USP53, PLEKHF1, SOX15, SLC15A1, IRX5, PPP2R3A, CDKN2AIP, VSIG10L, KIF13B, PRSS22, POU2F3, STYK1, FUT6, TRIM16, CDC42EP1, ABHD11, CNFN, LAD1, ME1, PC, LLGL2, TNFRSF19, ST14, BOK, GRHL2, EPB41L1, LYNX1, NTN1, GRHL3, SH3RF2, CLCN3, POF1B, MB, JUP, NCCRP1, SOWAHB, GNG12, SERPINE2, KANK2, PITX2, ATP8B1, RLIG1, CPM, TMPRSS13, CARD14, EPS8L2, ABCB9, SPINK7, GFPT1, SFN, BCAS1, ARHGAP21, CYP2C18, TMPRSS4, CXADR, AMOTL2, TRPV3, LY6D, CSNK1E, SLC44A3, MAL2, MUCL1, SYT7, GJB4, IQCK, MUC20, WASL, CEACAM5, TANC1, CCDC85C, LSR, HOPX, TINAGL1, SBDS, CRB3, MAGEF1, RAI14, GNG4, SERPINB13, ETFDH, SH3BGRL2, DHX32, PHLDB3, A2ML1, EFNB2, ERLN, CLIC6, ETNK2, SBSN, CAMK2N1, KLF8, ANKRD13C, BICDL2, EHF, RAB27B, FERMT1, ALDH1A1, CEP170B, ATP10B, CDC14B, MIEF2, PLS1, NIPAL3, VWF, KIAA1217, SH2D4A, MID2, BCAT1, PARD3, CIT, CLPX, CPA4, EPAS1, CITED2, KIAA1671, ALCAM, DUSP14, ZBTB7C, INAVA, PLA2G4D, MARVELD3, NDFIP2, MAP3K9, KCND3, CYSRT1, KITLG, NPAS2, NTN4, VSIG2, CERS3, MBNL2, GALNT1, LAMC1, YOD1, MACC1, MATN2, MYO5C, FAM222A, ATG14, ADIRF, SLC15A2, SIX4, VWA1, TMC1, SPNS2, MET, PKP3, PPP1R13B, PGCKA1, ZNF433, DUSP5, TNFAIP1, CXCL6, CCN2, ATP1B1, ESRP2, LAPTM4B, PROSER2, HS3ST1, PHKA1, CAPN8, RELN, ODAPH, PDP1, MDFI, AMOTL1, FOXQ1, ADGRG6, CNN3, S100A2, PTK6, CDH1, CLDN12, ALDH1A3, DENND2C, GALNT5, HOMER2, PDLIM4, ADGRL2, YPEL2, NUAK1, SNX33, DHRS9, CATSPERB, TRAF4, RRAS2, TREX2, SULT2B1, ETV4, GDF15, RASAL1, ZNRF1, SNX21, ANKRD36C, PLEKHH2, TOB1, TRIM17, SPIRE2, FAT1, GABRE, COL6A6, NBL1, PLEKHH3, SETD7, RDH10, ZNF185, ATP6V1C2, ESRP1, ZDHHC9, ASAP2, DKK1, IL17RC, RHCG, SLC4A11, PAWR, FGFR3, ATMIN, CLIC3, MCC, PRXL2A, KRT6A, BAIAP2L1, WEE1, RND1, SH3PXD2A, SEC14L2, EPHB3, KRT17, CAPN2, SOX2, MYEOV, BPGM, PLLP, CLDN17, VLDLR, CGN, EFNA5, INSR, ANO8, FAM3D, KCTD3, MYO1B, SP8, STEAP1, AGAP1, FER1L6, GRIP1, ANXA2, CLIP4, EEF1A2, CRIM1, PTPRU, H2AJ, ADH7, MYORG, UACA, LNX2, SCNN1D, LIMA1, GAN, LARP1B, NR2F2, SCEL, EGFR, EMP1, RHBDF1, PPIC, CLDN4, IKZF2, CYP2E1, SERINC2, RASEF, CHL1, PALLD, TIAM1, ABLIM3, FAM221A, GDA, NDRG4, SPIN4, DSC3, WFDC2, ADRB1, PRR15L, RASSF10, MACO1, CBLC, FSTL1, RAB25, BDKRB1, SEMA5A, TMEM238L, WWC1, CEACAM6, SLC28A3, KRT4, LRP11, OSBP2, CNOT12, STATH, OTUD7B, EVPL, CTTN, KRT18, KIF21A, LGALS7B, CARHSP1, HSD17B2, B3GALT5, MMP15, OSMR, TMEM41A, LRATD1, ARHGEF12, CDCP1, ADCY9, DSG2, ITGB6, PDK4, LAMC2, WNT7B, AZGP1, PARD6B, TMPRSS11E, AJUBA, RBPMS, MTUS1, TSPAN5, CIBAR1, IYD, ABHD12B, C3orf52, RECQL5, AGR2, SPRR2A, TMEM132A, CA8, PLPP1, RIPK4, FBLIM1, BCR, SPIRE1, ELF3, B3GNT3, SOX7, GJB5, SACK1F, TIMP3, C2CD2, SRD5A3, BMP1, DHX35, EPS8, EPB41L4B, CDKN2A, IL20RB, LDAF1, MXRA5, ITGB4, PGM3, SH2D1B, RFK, PGAP4, FOXA1, RND3, HAP1, GPR87, GNE, RHOD, GRHL1, TMPRSS2, KIAA1549, RBMS2, LRRC8A, MYO6, MECOM, TC2N, CREB3L1, LYPD2, PCYOX1, MAGI3, KRT10, GSPT1, FBXO2, PDZK1IP1, MUC4, NHSL3, ATP13A4, SDCBP2, AQP3, KRT16, KCNK1, SCNN1B, YPEL4, TSKU, RASSF6, STAP2, CLDN23, SLURP1, CXCL17, DSTN, REPS1, ERRFI1, SPRR3, C1orf226, SACK1D, PRKAA2, NEDD4L, PAX6, TACSTD2, SCNN1G, ENAH, SLC52A3, SPRY4, TPRG1, SERPINB2, CDC50B, TRIM2, SACK1B, TLCD4, RNF170, CLDN7, SIX2, MTAP, PTPN3, LCE3D, SHANK3, B3GNT7, CRCT1, CST6, PHACTR4, PTN, MAP3K4, GAREM1, CMAS, BCAP29, STXBP1, KIAA1191, AKR1B10, RIPOR3, ACACA, TMEM40, TUSC1, SP6, NTHL1, GJB3, MAB21L4, IL22RA1, EXPH5, DKK4, BAIAP2, EEIG1, H2AC25, PAX9, SIX3, FRK, FOXC1, TMPRSS11F, TRIM47, GLCE, ICMT, NOS3, CTPS2, S100A3, LRATD2, PSORS1C2, TSPAN1, MCU, SLC6A9, ACAD8, AKR1C2, TJP1, ANO1, DOCK1, GIPC1, RDH13, CLOCK, TRIM29, LIMCH1, SLC6A14, RIMS1, CCND1, PADI1, EGLN3, SH3RF1, KRT15, CRYBG2, UPK1B, RBFOX2, YAP1, MAOA, RNF152, TMCO4, AVPI1, ITSN1, LIPH, FAM180A, TM4SF1, CCDC190, SLC35C1, ERBB3, F3, SLC60A1, INO80C, C19orf33, RAB17, IL38, ATRN, ARFGEF3, NHERF2, TMPRSS11A, ID1, PPP1R14C, NR3C2, GPX2, GADD45A, HS6ST2, OVOL2, SASH1, CAMSAP3, AGFG2, ITPKC, DLG5, DLG1, ARHGEF16, TEAD3, KRT19, CRYM, TACC2, ITGB8, MISP, CCN1, PTPRK, CACHD1, ZNF365, GNAI1, CLDN1, KPNA7, PHLDA3, FA2H, RAPH1, CHAC1, SLC44A4, SPTSSA, PLEKHA5, ANXA9, KRT7, SH3BP4, TTC22, PLCE1, KCTD11, HR, HOMEZ, ATP13A5, RALA, TNK1, LGALS9B, CLCA4, MARVELD2, BDH1, TMC5, PTPN13, MEIS2, SLC13A4, SOCS6, LZTS3, CAPN5, BMP2, ALDH3B2, PRSS12, ALDH3A1, PROM2, KCNJ18, CROT, CHMP4C, YAE1, PBX1, CD24, LANCL3, VASN, PACSIN3, SORBS2, NDRG2, RARRES2, ASRGL1, BCL2L15, ZNF398, KLK11, C6orf132, RNF207, YES1, CACNB1, ITGB5, BNC1, SIX1, PRSS27, SACK1E, MUC1, PKP1, WNT2B, DENND2B, CKMT1B, WNT9A, FLG, MYH14, TGFB2, CD9, GPT2, KRT13, PMEL, ID4, PRRG1, NECTIN4, UGDH, TFAP2A, BAMBI, LYPD3, CDYL, ARHGAP5, MUC15, NINL, DSP, WWTR1, RNF222, NOTCH3, SMAGP, ZG16B, FAM110C, HOOK1, SDC1, GPSM2, IRX3, TSPAN6, HLCS, RAB11FIP5, FBXO32, DDR1, DUOXA2, SOWAHC, LNX1, ADAMTS9, CDKN2B, VWA5A, TCIM, KRT78, MYO5B, SDR9C7, ARHGEF4, CELSR2, FZD10, NQO1, CTTNBP2NL, TNFRSF11A, ACP7, EPN3, RANBP9, PERP, CCDC120, ZSWIM5, ESYT2, BMAL2, ATP6V0A4, TEAD1, C1orf116, PRPSAP1, FBLN1, SOX13, BARX2, SYBU, COBL, ANKRD65, TNFRSF21, GPRC5B, CALB1, ECM1, RANBP17, REXO2, DSEL, SLC25A3, DOCK9, SYTL5, SREK1IP1, NIPAL1, HAS2, GTF2IRD1, MAL, PRSS8, FOXG1, CCNC, SLC25A23, KLK10, TRIM7, CP, KRT80, EPHA2, SDR16C5, SACK1H, TTC9, LRAT, GCNT3, SERPINB7, CGNL1, GPC1, SGMS2, ZSCAN31, RARB, ZFYVE9, KLF5, MIER3, GGH, TMPRSS11D, ABCD3, STS, LDLRAP1, ALOX12, AKAP9, PTPRF, SMIM31, PNMA1, PLA2R1, PGLYRP3, SAMD12, SLC35A3, ZNF212, KDF1, CIMAP2, AQP5, SLC7A2, NXN, GPR153, FUT3, PLPP2, ARHGEF37, PIK3R3, CNKSR1, OSBPL3, EYA2, KCNS3, ALS2CL, TJP2, KRT8, GULP1, CCK, SPARCL1, TTC39A, EFNA1, HECTD1, CMTM4, LURAP1L, GPR37, CALML3, SMTN, SOX9, FBXW10B, PLEKHA7
Column: 41590_2019_347_MOESM3_ESM.xlsx-Gene_symbols-squa1_n

Genes (519): FANCG, FANCE, PIGS, DLST, PLEC, ZNF500, SIMC1, AP2A2, NAGPA, B4GALT7, CRIP1, GTPBP6, NCBP2AS2, EHMT1, ZNF517, KLHDC3, AP1G2, P2RX5, SUFU, PPP1R37, TMEM102, MCM7, ZNF337, RHEX, PPP1R3F, ORMDL3, ABHD8, TBC1D24, FADS3, PRR12, COQ10A, PELP1, PPP2R5D, DNAJC17, GOLGA3, SNTA1, SAMD10, AAMP, SLC25A35, DDX28, FASTK, TFR2, MBD3, ORC1, DCAKD, FASTKD4, FBXL6, ZSCAN22, PRMT7, TBC1D13, SLC9A5, SHISA8, CIAPIN1, JAG2, MRPL49, JMJD4, ZNF282, ACTR5, CPSF1, ZNF786, SH2B1, ZNF256, IFRD2, MAP2K5, TUFM, D2HGDH, ADAM19, MATK, EBF4, SLC52A2, MCCC1, LUC7L, IBA57, PYCR1, LAS1L, NUDCD3, RAD51D, TRUB2, MATCAP1, SAMD1, ARMC5, SNAP47, PEX39, PCID2, CDAN1, HTR3A, COG8, WRAP53, MAGED1, AP1B1, FKRP, COMTD1, RABL6, POMT1, CCDC86, LMNTD2, ZNF777, GDF11, PACS2, TPCN1, FGFRL1, PLD4, MED9, ZNF598, BLCAP, CENPO, ACSS1, MIGA2, MGAT3, ACADS, TUBGCP6, THOC3, TRIM65, DIS3L2, BLOC1S4, PRDM11, NCOA5, MECR, FCSK, POLRMT, TYW1, BYSL, ABCF2, EME2, HSPBP1, YIF1A, SPACA9, KRI1, NUMA1, TRIM41, PDHA1, SPATC1L, ZNHIT2, DRG2, ANAPC2, TACO1, ENGASE, EHD3, PYGO2, CRAMP1, RECQL4, MRM2, TAB1, MED22, OSBPL7, DMPK, C1orf159, PCBP4, ZNF579, ANKRD54, HDHD3, FAM78A, RANBP10, COPS7B, ACBD4, LTBP4, P3H1, TMEM214, TMEM94, FHIP2B, EIPR1, LMF1, CNPPD1, CENPT, COG1, RNF26, COQ6, C8orf82, PKD1, FBXW9, DCAF4, UBTF, TNPO2, TMC6, LRRC14, FLAD1, KLC2, SLX4, ADAT3, PPP6R1, CFAP410, SLC33A2, IFT27, ATXN7L2, KLHDC4, NOP16, MTERF4, ZDHHC8, CCDC51, FTSJ3, TUBG1, ZNF707, YIPF2, LTK, ATAD3B, SOX12, ANGPTL6, ZNF343, ELP2, FN3KRP, HRAS, RNF220, POLR3H, EIF2B4, SCRN2, ZNF48, NOL9, CAPN15, EHMT2, SAPCD2, PALD1, VPS25, RNF214, FADS2, UBL4A, MAST2, PPIL2, GRAMD4, UNC45A, ZNF428, CCDC137, DDOST, PEX14, LRRC47, CES2, PEX10, TELO2, ECHDC2, MROH1, ZNF768, PTPN18, MVK, POLL, IZUMO4, FIZ1, LTO1, DGCR8, PPP1R16A, CDK10, ACCS, WRNIP1, THOC6, DFFB, RNF215, PPRC1, HSPG2, GPS1, PFAS, MLYCD, SLC25A45, VPS52, RPS6KA4, TMC8, MXD4, DPM2, ADGRL1, CLUH, DELE1, IDUA, GCDH, ZNF444, AARS2, LZTR1, AIRIM, CC2D1A, ZMYND19, WDR46, TTLL12, INPPL1, ANKRD16, CPXM1, DERL3, MTA2, CIB2, SUV39H1, SHMT1, DDX56, SMYD5, DOLK, ANKS3, L3MBTL2, LRRC45, ENDOG, OGG1, FSCN1, SLC25A22, DCTN5, SMARCB1, SPOUT1, RNF121, SPRYD4, RAD54L2, ZNF671, DBP, RPIA, SUPV3L1, KCNC3, GATD1, FAM43A, CNTROB, DPP9, POP7, PCED1A, SETD1A, PIDD1, ANAPC5, ACSF2, MRPS26, NECAB3, CIAO3, MAP3K10, SLC29A2, ZNF609, SIGMAR1, KHSRP, RITA1, TMEM120B, NCAPD2, XYLT2, ANKRD39, AGBL5, QSOX2, POLE, NELFB, FBLN2, NF2, DMAP1, RELL2, SMARCC2, NFATC2, ALKBH4, SLC2A8, GNAO1, ACSF3, NELFA, UBQLN4, KCNC4, OGFOD3, FBXL19, HAGHL, MRPL43, PROB1, DOLPP1, POLA1, DDX19A, ZNF71, SYMPK, ADCK5, RTN4IP1, ANO9, TIMM22, TEDC1, BRPF1, PGAP3, IRF2BP1, TMEM201, NACC1, NOC2L, PCYOX1L, FOXRED1, TMEM8B, CHMP7, VPS51, PDK2, MTG1, SLC27A4, SLC25A29, CHD1L, PRDX2, ZIK1, TRIM32, PARP2, LMCD1, ALG1, ENTR1, CACTIN, ZMIZ2, DMWD, LETM1, NDUFS8, CPSF4, GMPPA, HARS1, TMEM129, SLC16A13, DDX51, PRR22, SPPL2B, KLHL17, ISOC2, NOP9, SDK2, WDR5, THOP1, CAPN12, LTBP3, ENTREP3, SYNGR1, EDC3, ARFIP2, ITFG2, RUSF1, MMS19, SYVN1, BRF1, CCDC127, CENPB, ZNF526, UCKL1, ZFYVE19, PHETA2, ZNF76, AP4M1, AHCY, HGH1, TRMU, MCM3AP, PIGO, COG7, PCYT2, GTPBP3, FOXK2, PPFIBP2, SPHK2, PEMT, FAHD2A, ARHGEF19, AP5S1, QTRT1, TMEM203, CD1C, DUS1L, HNRNPA1L2, OBSCN, SLC2A11, ARHGAP22, SCAMP5, NSMF, NR4A1, INTS9, POLD1, WDR59, C12orf43, JMJD8, NDUFA10, FDPS, DECR2, HINFP, PREB, ARMC6, SNX17, ZNF530, APEH, S1PR2, RPAIN, PLCH2, WDR6, DEXI, NELFCD, VPS33B, NUDT17, ERCC2, MEN1, TAF6, DUS2, MED10, SEC31B, CRELD1, PNPLA7, SPSB2, CHID1, MAMDC4, ING5, ULK3, ZNF580, KLHL22, LRFN4, TIMM29, ECI1, C6orf136, ZBTB40, NEURL4, ZFP41, PRRC2B, HYI, MAGEH1, LANCL2, OXLD1, EBNA1BP2, ZNF324B, UCK2, VARS2, BCS1L, EVI5L, TOMM40, ZFTA, IL11RA, WDR24, KDM8, SEPHS1, TAMALIN, CCL22, NUP85, AAAS, B3GALT6, NFATC2IP, TAF1C, PTDSS2, CXXC1, LLGL1, MTA1, PFKM, SELENOH, WNT10B, POU6F1, DPH7, SGSM3, TUT1, CEP250
Column: 41590_2019_347_MOESM3_ESM.xlsx-Gene_symbols-m1_n

Paper: PMC6472965 (part 8 of 12)
